Gene lists read by software from the paper's tables and supplementary files (Rummagene). Names were converted to human gene symbols, whatever the organism studied; row order is not kept.

Genes (13): RPL39L NCS1 FAM3C CCN4 TAF13 SLC44A5 CKAP4 PAX7 GDA FSTL4 MARCKS SLC39A6 TNFRSF21
Column: CAS-110-420-s002.xlsx-Table_S1_miR-144-5p-Unnamed_2
Caption: a combination of in silico and genome‐wide gene expression analyses, as shown in Figure **S1**  Click here for additional data file

Genes (15): MEIOC SLC44A5 MARCKS FOXG1 NCS1 TMEM182 MEX3B GRHL1 ARMH4 SP8 SLC1A6 ADAMTS18 ACVR1C IGFBP5 SACK1F
Column: CAS-110-420-s003.xlsx-Table_S2_miR-144-3p-Unnamed_2
Caption: miR‐144‐3p‐controlled genes (n = 13 and 15, respectively) in LUSQ cells (Table S1 and **S2**)  Click here for additional data file

Paper: PMC6317942
